Paper: PMC6514849
Source: Rummagene, which extracts columns of genes from supplementary tables. Genes are given as human symbols even where the study used another organism, and not in the table's order.

Column: 41388_2018_501_MOESM7_ESM.docx-0-Unnamed_0
Caption: direction, including known AR-regulated targets such as FKBP5 and FASN (Figure S1A and Table **S2**)  Table S2 Warren
Genes (77): ABCE1, ATP1A1, ATP5F1C, ATP5PO, ATP6V0D1, CD9, CSDE1, CTSD, DECR1, DLD, DPP3, DTD1, DUT, ECH1, ECHS1, ETFA, FASN, FH, FKBP5, FXR1, GCAT, GCLM, GDF15, GMPPB, GNL1, GOT2, HDHD3, HIBADH, HMGB3, IARS2, IMPDH2, IPO4, IVD, KRT18, LETM1, MAP4, MDH2, ME1, MRPS25, MRPS35, MRPS9, NAAA, NCAPG, NDUFA9, NIPSNAP3A, NSF, PBK, PDCD4, PDHB, PDHX, PEF1, PPIF, PRDX3, PTGR3, RAB3D, RANBP2, REEP6, RPIA, SAE1, SCO1, SLC25A11, SMARCC2, SPRYD4, STMN1, TARS1, TCEA1, TOMM34, TOMM40, TOMM70, TOP1, TTLL12, TUFM, UBE2N, UQCRC1, UQCRFS1, VARS1, VDAC2

Column: 41388_2018_501_MOESM8_ESM.docx-0-Table_S3_PBK_RIME_data_showing_specific_interaction_partners_of_PBK_in_C4-2_cells_PBK_RIME_Interactions_IgG_filtered_2
Caption: metabolic pathways (ACSL3, ADT2, ADT3, PGK1) and heat-shock protein family members (HSP76, HSPB1) (Table **S3**)  Table S3 Warren
Genes (70): ACAT1, ACSL3, ADGRB3, AGK, ALCAM, C1QBP, CLPB, CNGB1, COA4, COA7, COX17, COX6C, CPNE8, DDX3Y, DDX53, DHX29, DHX30, ECH1, EIF3I, EIF3L, ETAA1, ETFA, ETFB, FKBP5, FN1, GOPC, HAX1, HSPB1, IMMT, ITPRID2, MEAF6, MT-CO2, MTCH2, MYL6, NME2, OPA1, PABPC5, PARP1, PBK, PGAM5, PGK1, PLA2R1, POFUT4, PRDX3, RAB10, RALY, RBBP4, RBMX, RPN1, SAFB, SCO1, SCO2, SDHA, SRSF5, SUN2, TIMM21, TIMM23, TIMM44, TIMM50, TKT, TLR7, TOMM20, TOMM22, TOMM40, TRA2A, TRA2B, TRIM28, TUFM, VDAC2, XRCC5

Column: 41388_2018_501_MOESM6_ESM.docx-0-Unnamed_0
Caption: proteins were upregulated by both AR treatments (n = 514) (Fig. 1a and Table **S1**)  Table S1 Warren
Genes (512): AARS1, AARS2, ABCE1, ABCF3, ABHD11, ACAA1, ACACA, ACAD9, ACADVL, ACLY, ACO2, ACOX1, ACP1, ACTB, ACTN1, ACTR1A, ACTR2, ADAR, AFG3L2, AHCY, AIFM1, AK2, AK3, AKR1A1, AKR7A2, ALDH2, ALDOA, AP2A1, AP2A2, AP2B1, AP2S1, AP3D1, APEH, API5, APRT, ARHGDIA, ARL2, ARL8B, ARPC4, ATP1A1, ATP2A2, ATP5F1A, ATP5F1B, ATP5F1C, ATP5PD, ATP5PO, ATP6V0D1, ATP6V1D, BDH1, BKGD, BSG, BUB3, CACYBP, CAD, CALR, CAND1, CAP1, CAPRIN1, CCDC124, CCT3, CD2AP, CD9, CDK5RAP3, CHMP2A, CKB, CKMT1B, CLIC1, CLPB, CMPK1, CNDP2, COMMD3, COMT, COPA, COPB1, COX4I1, CPSF1, CPSF3, CS, CSDE1, CSE1L, CSTF3, CTNNA1, CTNNB1, CTNND1, CTSD, CTSZ, DARS1, DBN1, DCXR, DDOST, DDX17, DDX23, DDX3X, DECR1, DECR2, DEGS1, DHFR, DHODH, DHX9, DIABLO, DKC1, DLD, DLST, DNAJB11, DNM1L, DNM2, DPP3, DRG2, DTD1, DUSP23, DUT, DYNC1H1, ECH1, ECHS1, EEF1A1, EEF1A2, EEF2, EIF1AY, EIF2A, EIF2S3, EIF3B, EIF3J, EIF3K, EIF3M, EIF4B, EIF5, EIF5A, EIF5B, ELAVL1, ENDOG, ENO1, EPRS1, ERP29, ESD, ETFA, ETFB, EXOSC5, EZR, FARSA, FASN, FBL, FDPS, FDXR, FH, FIS1, FKBP4, FKBP5, FOLH1, FXR1, FYN, G3BP1, G6PD, GAA, GAMT, GAPDH, GCAT, GCLM, GDF15, GDI2, GET3, GFM1, GFM2, GFUS, GINS3, GLO1, GLOD4, GMPPB, GNL1, GNL3, GOT2, GRHPR, GSTK1, H1-2, H2AC7, H2AZ1, H3C4, H4C5, HADH, HADHA, HCFC1, HDGF, HDHD3, HEXB, HIBADH, HIC2, HINT2, HK1, HLTF, HMGB1, HMGB3, HMOX1, HNRNPA1, HNRNPA2B1, HNRNPC, HNRNPL, HNRNPU, HSD17B10, HSD17B8, HSP90AA1, HSP90AB1, HSPA4L, HSPA8, HSPA9, HTRA2, IARS2, IDH3B, ILF2, IMMT, IMPDH2, IPO4, ISOC1, ITGB1, IVD, JUP, KHSRP, KIF5B, KLK3, KRT18, LARS1, LETM1, LMNA, LONP1, LRPPRC, LSS, LYPLA1, MAP1B, MAP4, MAPK1, MAPK14, MAT2B, MDH2, ME1, ME2, MFN1, MME, MMUT, MRPL10, MRPL11, MRPL14, MRPL16, MRPL17, MRPL18, MRPL2, MRPL21, MRPL23, MRPL39, MRPL4, MRPL43, MRPL49, MRPS14, MRPS22, MRPS23, MRPS25, MRPS28, MRPS35, MRPS5, MRPS9, MTAP, MTHFD1, MTHFD1L, MTREX, MYBBP1A, MYEF2, MYG1, MYL6, NAAA, NACA, NANS, NASP, NAXE, NCAPG, NDUFA13, NDUFA9, NDUFB10, NDUFS2, NDUFS3, NDUFS7, NEK9, NENF, NIPSNAP3A, NOLC1, NONO, NPM1, NSF, NT5C, NUDC, NUDCD2, NUDT5, NUP155, NUP160, NUP35, NUP93, OCIAD1, OGDH, OPA1, OSTF1, OXCT1, PA2G4, PABPC1, PABPC4, PAF1, PAFAH1B2, PAFAH1B3, PAICS, PARK7, PBK, PC, PCBP2, PCCB, PCK2, PCMT1, PCNA, PDCD10, PDCD4, PDCD6IP, PDHB, PDHX, PDIA6, PDXK, PEBP1, PEF1, PELP1, PFAS, PFDN2, PGAM1, PGAM5, PHB1, PHB2, PITPNB, PITRM1, PMPCA, PNN, POLR1D, POLR2A, PPA1, PPIA, PPIF, PPIL1, PPP2R1A, PPT1, PRDX1, PRDX2, PRDX3, PRDX5, PRKCSH, PRMT1, PRMT3, PRPF8, PSAT1, PSMA1, PSMA2, PSMA3, PSMA4, PSMA5, PSMA6, PSMA7, PSMB2, PSMB3, PSMB4, PSMB5, PSMB6, PSMC2, PSMC3, PSMD14, PTGES2, PTGES3, PTGR3, PYCR2, PYCR3, RAB11B, RAB2A, RAB3D, RAB7A, RAC1, RACK1, RAE1, RANBP1, RANBP2, RANGAP1, RARS1, RBM25, RCN2, RDH13, REEP6, REXO2, RFC4, RNH1, RPA1, RPIA, RPL10, RPL18A, RPL19, RPL21, RPL22L1, RPL23, RPL24, RPL29, RPL3, RPL31, RPL32, RPL7, RPLP0, RPS10, RPS16, RPS19, RPS20, RPS24, RPS25, RPS29, RPS3, RPS5, RPS6, RPS7, RPS9, RPSA, RRBP1, RUVBL2, SAE1, SAFB, SAR1A, SART3, SCO1, SDHA, SDHB, SEC22B, SEC31A, SEH1L, SERBP1, SERPINB6, SET, SF3B1, SFXN3, SHMT2, SLC25A10, SLC25A11, SLC25A13, SLC25A3, SMARCC2, SMC2, SMC4, SND1, SNRPD3, SNTB2, SNX2, SON, SPCS3, SPRYD4, SRI, SRM, SSB, STAT1, STIP1, STMN1, STOML2, STUB1, SUMO1, TAF9, TAGLN2, TARS1, TARS2, TBCA, TBCB, TCEA1, THNSL1, THOC6, THOP1, TIMM23, TKT, TMED1, TMED4, TMEM109, TMEM126A, TOMM34, TOMM40, TOMM70, TOP1, TPD52, TPD52L2, TPR, TRAP1, TSFM, TTLL12, TUBA4A, TUBB, TUFM, TXNL1, TYMP, U2AF2, UBA1, UBE2M, UBE2N, UCHL5, UNC45A, UPF1, UQCRC1, UQCRFS1, UROD, USP10, USP14, USP5, VARS1, VCL, VCP, VDAC1, VDAC2, WARS1, XPNPEP1, YARS1, YWHAB, YWHAE, YWHAZ, ZNF326
